Source: Rummagene, which extracts columns of genes from supplementary tables. Genes are given as human symbols even where the study used another organism, and not in the table's order.

Genes (7): ATP6V0D1 ATP6V1A CTSD CTSK LAMP1 LAMP2 TFEB
Column: 41420_2020_246_MOESM16_ESM.docx-0-Antibody
Caption: we performed siRNA-mediated TFEB silencing. Four siRNA contructs targeting the TFEB locus (Supplementary Table **1**)  Supplementary figures and tables

Paper: PMC7066197
